Paper: PMC12050966
Source: Rummagene, which extracts columns of genes from supplementary tables. Genes are given as human symbols even where the study used another organism, and not in the table's order.

Column: bcd-24-0156_supplementary_table_4_suppst4.docx-0-ABCB1
Genes (46): ABCC2 ABL1 ABL2 ACTB ADH1B AIP AKT1 AKT2 AKT3 ALDH2 ALK ANKRD26 AP3B1 APC AR ARHGAP26 ARID1A ARID1B ARID2 ARID5B ASXL1 ASXL2 ASXL3 ATG5 ATM ATR ATRX AURKA AURKB AXIN1 AXL B2M BAP1 BARD1 BCL10 BCL11B BCL2 BCL2L1 BCL2L11 BCL2L2 BCL6 BCL7A BCOR BCORL1 BCR BIRC3

Column: bcd-24-0156_supplementary_table_4_suppst4.docx-0-BIRC5
Genes (47): BLM BMPR1A BRAF BRCA1 BRCA2 BRD4 BRIP1 BTG1 BTG2 BTK BTLA BUB1B CALR CARD11 CBFB CBL CBLB CCND1 CCND2 CCND3 CCNE1 CCR4 CCT6B CD22 CD274 CD28 CD58 CD70 CD74 CD79A CD79B CD83 CDA CDC73 CDH1 CDK10 CDK12 CDK4 CDK6 CDK8 CDKN1B CDKN1C CDKN2A CDKN2B CDKN2C CEBPA CEP57

Column: bcd-24-0156_supplementary_table_4_suppst4.docx-0-CHD8
Genes (41): CHEK1 CHEK2 CIITA CKS1B CREBBP CSF1R CSF3R CTCF CTLA4 CTNNB1 CUX1 CXCR4 CYLD CYP19A1 CYP2A6 CYP2D6 DAXX DDR2 DDX3X DDX41 DHFR DHX15 DICER1 DNM2 DNMT3A DNMT3B DOT1L DPYD DTX1 DUSP2 DUSP22 EBF1 ECSIT ECT2L EED EGFR EGR1 EML4 EP300 EPCAM EPHA2

Column: bcd-24-0156_supplementary_table_4_suppst4.docx-0-EPHA3
Genes (47): ERBB2 ERBB3 ERBB4 ERCC1 ERCC2 ERCC3 ERCC4 ERCC5 ERG ESR1 ETNK1 ETS1 ETV1 ETV4 ETV6 EWSR1 EZH2 FANCA FANCC FANCD2 FANCE FANCF FANCG FANCL FAS FAT1 FAT4 FBXO11 FBXW7 FGFR1 FGFR2 FGFR3 FGFR4 FH FIP1L1 FLCN FLT1 FLT3 FLT4 FOXO1 FOXO3 FYN GADD45B GATA1 GATA2 GATA3 GNA11

Column: bcd-24-0156_supplementary_table_4_suppst4.docx-0-GNA13
Genes (47): GNAQ GNAS GRIN2A GSTM1 GSTP1 GSTT1 H1-4 HACE1 HBA1 HBA2 HBB HDAC1 HDAC2 HDAC4 HDAC7 HGF HNF1A HNF1B HRAS HSD3B1 ID3 IDH1 IDH2 IGF1R IKBKE IKZF1 IKZF2 IKZF3 IL7R INPP4B INPP5D IRF1 IRF4 IRF8 ITPKB JAK1 JAK2 JAK3 JARID2 JUN KDM2B KDM5A KDM5C KDM6A KDR KIF5B KIR2DL4

Column: bcd-24-0156_supplementary_table_4_suppst4.docx-0-KIR3DL2
Genes (47): KIT KLF2 KLHL6 KLLN KLRC1 KLRC2 KLRK1 KMT2A KMT2B KMT2C KMT2D KRAS LAMP1 LEF1 LMO1 LMO2 LYN LYST MAF MAFB MALT1 MAP2K1 MAP2K2 MAP2K4 MAP3K1 MAP3K14 MAP4K3 MAPK1 MCL1 MDM2 MDM4 MED12 MEF2B MEN1 MET MFHAS1 MGA MGMT MITF MLH1 MLH3 MPL MRE11 MSH2 MSH3 MSH6 MTHFR

Column: bcd-24-0156_supplementary_table_4_suppst4.docx-0-MTOR
Genes (47): MUTYH MYC MYCL MYCN MYD88 MYH11 NAT1 NBN NCSTN NF1 NF2 NFKB1 NFKB2 NFKBIA NFKBIE NKX2-1 NOTCH1 NOTCH2 NPM1 NQO1 NRAS NSD1 NT5C2 NTRK1 NTRK3 NUP98 P2RY8 PAG1 PAK3 PALB2 PAX5 PBRM1 PC PDCD1 PDCD1LG2 PDE11A PDGFRA PDGFRB PDK1 PGR PHF6 PHOX2B PIK3CA PIK3CD PIK3R1 PIK3R2 PIM1

Column: bcd-24-0156_supplementary_table_4_suppst4.docx-0-PLCG2
Genes (47): PML PMS1 PMS2 POLE POT1 POU2AF1 PPM1D PPP2R1A PRDM1 PRF1 PRKAR1A PRKCB PTCH1 PTEN PTPN1 PTPN11 PTPN13 PTPN2 PTPN6 PTPRD PTPRK PTPRO RAB27A RAC3 RAD21 RAD50 RAD51 RAF1 RARA RASGEF1A RB1 RECQL4 REL RELN RET RHOA RICTOR RNF43 ROS1 RPTOR RRM1 RUNX1 RUNX1T1 RUNX3 SBDS SDC4 SDHA

Column: bcd-24-0156_supplementary_table_4_suppst4.docx-0-SDHB
Genes (47): SDHC SDHD SERP2 SETBP1 SETD2 SF3B1 SGK1 SH2B3 SH2D1A SLC34A2 SLC7A8 SMAD2 SMAD4 SMAD7 SMARCA4 SMARCB1 SMC1A SMC3 SMO SOCS1 SOX2 SPEN SPOP SRC SRP72 SRSF2 SRY STAG2 STAT3 STAT5A STAT5B STAT6 STIL STK11 STMN1 STT3A STX11 STXBP2 SUFU SUZ12 SYK TAL1 TBL1XR1 TBX21 TCF3 TCL1A TEK

Column: bcd-24-0156_supplementary_table_4_suppst4.docx-0-TEKT4
Genes (42): NSD2 TERT TET2 TGFBR2 TLE1 TLE4 TMPRSS2 TNFAIP3 TNFRSF11A TNFRSF14 TNFRSF17 TNFRSF19 TOP1 TOP2A TP53 TP63 TP73 TPMT TRAF2 TRAF3 TRAF5 TSC1 TSC2 TSHR TTF1 TUBB3 TYMS U2AF1 UGT1A1 UNC13D VEGFA VHL WT1 XIAP XPC XPO1 XRCC1 YAP1 ZAP70 ZBTB7A ZNF2 ZRSR2
